Source: Rummagene, which extracts columns of genes from supplementary tables. Genes are given as human symbols even where the study used another organism, and not in the table's order.

Genes (10): FMR1, FTO, IGFBP3, LRPPRC, METTL14, RBM15, RBMX, YTHDC1, YTHDC2, YTHDF3
Column: ott-18-1107.nxml-Table_1-Genes

Paper: PMC12495916
